Paper: PMC3865281
Source: Rummagene, which extracts columns of genes from supplementary tables. Genes are given as human symbols even where the study used another organism, and not in the table's order.

Column: v1.xml-Table_2-Nearest_Gene
Genes (9): LARGE1, XKR4, NCKAP5, FOXG1, PDZRN3, PAX1, HMCN1, KCNH8, FRS2

Column: v1.xml-Table_3-Nearest_Gene
Genes (12): ZNF703, EXOC3L2, CDH13, OLFM3, CSPG4, PIK3CG, CKM, CIMAP1C, CERS6, TUSC3, ERLIN2, MARK4
